Source: Rummagene, which extracts columns of genes from supplementary tables. Genes are given as human symbols even where the study used another organism, and not in the table's order.

Genes (5): HDX, JADE3, MFNG, PREB, DGKH
Column: EC-22-0030.nxml--Gene_symbol
Caption: their target mRNAs. The specific process was as follows. First, miRNAs matched with DECs (**Table 1**)  Details for the top five upregulated circRNAsJADE3MFNGHDXDGKHPREB

Paper: PMC9578071
